Source: Rummagene, which extracts columns of genes from supplementary tables. Genes are given as human symbols even where the study used another organism, and not in the table's order.

Genes (268): AATF, ABLIM3, ACAP2, ACSL3, ADAM12, ADGRG6, AKAP10, ALDH9A1, AP2M1, AP2S1, ARHGAP29, ARHGEF18, ARHGEF2, ARID5B, ARL6IP1, ARPC1A, ASNS, ASS1, ASXL1, ATOX1, ATXN10, AZIN1, BCAP31, BTBD3, BUB3, BUD31, C1D, C1QBP, C6orf62, CADM1, CALM2, CAMTA2, CAPZA1, CARS1, CBS, CD44, CD9, CDC42EP3, CDH11, CDH2, CEBPB, CEBPG, CH25H, CHMP2A, CKS1B, CLEC11A, CLIC1, COL15A1, COL1A2, COL3A1, COL5A2, COL6A3, COL8A1, COX7A1, COX7A2L, CSE1L, CTDNEP1, CTSC, CTSL, DAP, DAXX, DDIT3, DDIT4, DDX10, DDX3X, DHCR24, DOK1, DPP4, DST, DUSP6, EEF1D, EFEMP1, EFNB2, EIF3D, EIF5, ELOVL5, EMD, EMP1, EPB41L3, ERH, EXOSC7, EXT1, F3, FAP, FBN2, FDPS, FGF2, FH, FHL1, FILIP1L, FLRT2, FOXD1, G3BP1, GABARAPL1, GFRA1, GLRB, GPR37, GPX7, GULP1, H3-3B, HAS2, HAX1, HNRNPA0, HNRNPC, HNRNPDL, HNRNPH2, HNRNPR, HSPA5, HTATSF1, HTRA1, IARS1, ID1, IFRD1, IGFBP5, IL6, IPO5, IRS1, ITGAE, JTB, JUNB, KARS1, LAMA4, LAMB1, LBR, LEPROTL1, LITAF, LMO4, LOXL2, LPIN1, LRRC15, LTN1, LYRM1, MAPK6, MAPRE2, MDFIC, MICU2, MKRN1, MMP3, MRPS18B, MSMO1, MTDH, MYO1B, MYO1D, NAP1L1, NCBP2, NDUFS8, NECTIN3, NEDD8, NEK7, NELFE, NF2, NME1, NMI, NMT2, NONO, NQO1, NR2F2, NRDC, NREP, NSDHL, NUDC, ODC1, OGT, PABPC1, PABPC4, PAF1, PAICS, PARVB, PCDH9, PCK2, PCMT1, PDCD6, PDLIM1, PGD, PHC2, PICALM, PKIG, PPP3CB, PRKCA, PRKDC, PSMA5, PSMB2, PSMC1, PSMC5, PSMD1, PSMD14, PSMD9, PSME1, PTPA, PTPN13, PTPRG, PTPRK, QKI, R3HDM1, RAD1, RANBP1, RAPGEF2, RBM42, RCAN1, RCAN2, RCN1, RELA, RIN1, RIN2, RPN1, RPS6KA2, RRP1B, RUNX1, RXYLT1, SACS, SEC11A, SEC63, SEMA3C, SERPINF1, SET, SHMT2, SLC1A4, SLC1A5, SLC30A9, SLC31A1, SLC39A14, SLC7A5, SMC1A, SNRNP70, SNRPA, SOCS5, SPTLC1, SRSF1, SRSF7, SSBP1, SSRP1, STAC, SYNJ2, TBCA, TCF12, TCF25, TES, TGFBI, THBS2, TLE4, TMED2, TMF1, TNFRSF11B, TNFSF4, TOR1AIP1, TRAM2, TRIM2, TUBB2A, TUBB4B, TYRO3, UBE2E3, UBE2J1, UBE4A, UBXN4, UFL1, UQCRC1, VDR, VPS45, WARS1, WNT5A, XBP1, XPO7, XPOT, YARS1, YBX3, YY1, ZC3H14, ZIC1
Column: 1750-1172-8-119-S2.docx-0-Gene_Symbol; 1750-1172-8-119-S1.docx-0-Gene_Symbol
Caption: fraction of genes involved in cell cycle control and differentiation were affected (Additional file **2**)  Additional file 2: Table S2GO annotation of regulated transcripts. Transcripts are listed in identical order as in Additional file 1: Table S1. Functional information is given as available. For consensus site prediction web based tools as http://david.abcc.ncifcrf.gov/ were used  Click here for file

Genes (184): AARS1, AIMP2, AKR7A2, ALG8, AMD1, ANAPC13, ANP32B, AP3D1, ARL1, ASH2L, ATF4, ATP1B3, ATP6V1G1, BEX4, BZW1, C11orf58, C5orf15, CACTIN, CANX, CASP4, CAV2, CCNB1, CCT3, CCT5, CCT7, CD164, CEBPD, CEBPZ, CITED2, CLEC2B, COL8A1, COMP, COPS5, COX7B, CYB5B, CYCS, DAZAP2, DBI, DNAJA1, DPYSL2, DUSP11, DUT, EIF1B, EIF3E, EIF3K, EIF3M, EMG1, EPRS1, EZR, FAM171A1, FBL, FSCN1, FST, GATD3, GLUL, GNE, H2AZ1, H2AZ2, HDAC2, HERPUD1, HLA-A, HMGCR, HMGN1, HMGN4, HNRNPA1, HNRNPA2B1, HNRNPA3, HNRNPM, HOXA10, HPRT1, HSPA13, HSPA9, HSPD1, IDH3B, IDI1, ILF2, IMP4, IMPDH2, INHBB, KHSRP, LDHB, LGALS3, LUM, MAF, MAMLD1, MAPRE1, MARCKS, ME1, MEST, MGLL, MRPL3, MTHFD2, MXRA5, NBN, NDUFA2, NDUFB1, NDUFC1, NDUFS5, NFATC3, NR3C1, NSL1, NSMAF, OAT, P4HA2, PARK7, PARP1, PATZ1, PCGF3, PCNA, PDXK, PHGDH, PIN1, PLOD3, POSTN, PRDX3, PRDX6, PRMT1, PRNP, PSMA4, PSMB1, PSMB7, PSMC6, PSMG1, PTGES3, PTMA, PTPN11, PTTG1IP, RAB32, RABGGTB, RAD21, RAN, RAP1A, RBMX, RDX, RNF187, RNH1, RPL35, SACM1L, SARAF, SCCPDH, SEC13, SEC24A, SEC61B, SEC61G, SERP1, SF3A2, SFPQ, SLBP, SLC3A2, SLC5A3, SLC7A1, SNAI2, SNRPE, SNRPF, SNRPG, SUB1, SUMO2, SYPL1, TALDO1, TARS1, TAX1BP3, TBL2, TCEA1, TDP2, TGM2, TMEM147, TMX4, TOMM34, TOMM70, TPST2, TRA2B, TUSC3, U2AF1, UAP1, UBA2, UBB, UBL3, UTP18, UTP3, VDAC3, VOPP1, WDR18, YWHAE, ZMYND11
Column: 1750-1172-8-119-S2.docx-1-Gene_Symbol; 1750-1172-8-119-S1.docx-1-Gene_Symbol

Genes (66): ABCA8, ABR, ADRA1D, AHNAK2, ARNT2, CA12, CD151, CEMIP, COL4A5, CRYAB, DMPK, DUSP1, EFHD1, EMX2, ENDOD1, ENO2, EPHB6, FBLN1, FGF7, FGL2, FRY, GABBR2, GAS6, GJA1, GSN, HMOX1, IFI44, IGFBP2, IL6ST, IMPA2, IRF2, ITGA3, ITGA6, ITGA7, ITGB5, KCNH1, LHFPL2, LMOD1, LRRC32, LTBP1, MAX, MFAP5, MYH2, NOTCH3, NTRK2, PDE4DIP, PRDX2, PRUNE2, PTGER3, RAB11FIP2, RAB5C, RABGAP1, S100A4, SCG5, SDC1, SERPINE1, SGK1, SLC1A1, SLC4A4, SOD3, STMN2, SVIL, THBS1, THY1, TP53I11, TPM2
Column: 1750-1172-8-119-S2.docx-2-Gene_Symbol; 1750-1172-8-119-S1.docx-2-Gene_Symbol

Genes (30): ACAN, ACTG2, ADRA2C, AKR1C3, ALDH1B1, BAMBI, BST1, CCL2, CD55, CD59, CNN1, COL11A1, DES, GLIPR1, H1-0, HSD17B6, IFIT1, IGFBP7, INSIG1, KRT34, MFGE8, MX1, MYL9, NKTR, PADI2, PITPNB, PLPP1, RAB5B, SFRP1, TMSB4X
Column: 1750-1172-8-119-S2.docx-3-Gene_Symbol; 1750-1172-8-119-S1.docx-3-Gene_Symbol

Paper: PMC3750569
